Paper: PMC11399806
Source: Rummagene, which extracts columns of genes from supplementary tables. Genes are given as human symbols even where the study used another organism, and not in the table's order.

Column: main.nxml-Table_1-Linkage_Group
Genes (7): C6, C9, C5, C3, C2, C7, C4A
